Paper: PMC12493161
Source: Rummagene, which extracts columns of genes from supplementary tables. Genes are given as human symbols even where the study used another organism, and not in the table's order.

Column: bcj-482-16-BCJ20253113-s001.docx-0-Gene
Genes (11): ABCC3 COL1A1 ABCB11 DDIT3 SLC10A1 CYP7A1 IL6 CYP27A1 ABCC4 CYP8B1 CCL2
